Paper: PMC11812090
Gene lists read by software from the paper's tables and supplementary files (Rummagene). Names were converted to human gene symbols, whatever the organism studied; row order is not kept.

Column: pr4c00630_si_001.xlsx-DEPS-Unnamed_2
Genes (133): EIF4B PSMB4 TPT1 ENDOU AK2 QPCT RAB2A FERMT3 SCGB1A1 GAA CLTC BAX SPRR1B SH3BGRL NCF2 LMNA CPD MAN1A1 YWHAE EEF1B2 ERP44 TUBB4B SRSF2 PSMB3 HNRNPC ERAP1 CAP1 ETF1 KLK12 PDIA6 CLIC3 BTD SQOR NME1 ENDOD1 RNASET2 ACTBL2 BKGD PSMA1 PRR27 AGT GP2 CPNE3 CANX QARS1 PDIA4 HBD GNPTG HPR ECH1 MACROH2A1 MANBA RPS28 GBP6 PDLIM1 HEBP2 CCT8 RPSA PTGES3 SFN C4BPA RAB5C PLXNB2 PGM1 SSBP1 PEBP4 PITPNA VNN1 ATP5F1B STOM RACK1 GNAI2 EPCAM RPLP2 RNPEP FUT6 H1-4 TMOD3 APMAP PCYOX1 KLK8 RPS21 YWHAQ PRDX3 SYNCRIP IGL TPP1 HEXB H3C1 HTN1 ARPC3 IVL VASP CPQ ERP29 EPS8L1 CTBS GSTP1 OS9 PRSS27 SPRR2F H2AC20 UGP2 GSN PKP1 RPS3 RPS4X RPL30 GFUS TGFBI DDX39B SSB ACTN4 CGREF1 DDT NUDT3 ACTN1 CD109 RPLP1 FCGR3A PTGR1 YWHAG IL1RN ICAM1 GGH HEXA ACTR2 GYG1 CD177 H2BC12 CNDP2 CBX3 TAGLN2

Column: pr4c00630_si_003.xlsx-Sheet1-Unnamed_2
Genes (32): ERP29 YWHAQ RPLP2 PDLIM1 ETF1 H1-4 RPSA PDIA6 H3C1 PSMA1 H2BC12 GSN PSMB4 EEF1B2 YWHAE H2AC20 RPS3 PSMB3 SFN CANX ACTN4 YWHAG RPS4X VASP RACK1 PDIA4 ACTR2 RPLP1 ACTN1 RPS21 CBX3 TPT1
